Paper: PMC10807710
Gene lists read by software from the paper's tables and supplementary files (Rummagene). Names were converted to human gene symbols, whatever the organism studied; row order is not kept.

Column: jciinsight-8-170884-s092.xlsx-TableS3_RNAseq_BetaDEGs-Table_S3_Beta_cell_RNA-seq_Differentially_Expressed_Genes_Padj_0_05_FC_1_5_or_-1_5
Genes (527): A1CF, ABCA2, ABHD14A, ABHD14B, ABHD15, ABLIM2, ABTB3, ACLY, ACP3, ADAM22, ADAMTS2, ADCY1, ADD3, ADGRF1, ADRA2A, AEBP1, AGPAT2, AGT, AK4, AKAIN1, AKR7A2, ALDH1A1, ALDH7A1, AMBP, AMIGO2, ANGPTL2, ANGPTL4, ANOS1, AOX1, AP1M2, APLN, APOH, AQP3, ARHGDIB, ARL15, ARLN, ASB9, ATP11A, ATP2A3, B3GALNT1, B3GLCT, BAALC, BACE2, BBLN, BCHE, BEST3, BGN, BIVM, BMP5, BTD, C2CD2, CABP7, CACNA1D, CACNA2D2, CADM1, CALY, CAMK2N1, CAMKV, CAPN13, CASTOR1, CBFA2T3, CCDC152, CCDC198, CCKBR, CD14, CD200, CD24, CD302, CD5, CD68, CD72, CD82, CD99, CD99L2, CDH12, CDH22, CDH6, CDHR3, CDK2AP1, CDKN1C, CDON, CEACAM5, CES4A, CFC1, CFI, CGNL1, CHGA, CHODL, CHRM3, CHRNB1, CHST9, CMTM7, CNPY4, CNTN1, CNTN3, COL15A1, COL16A1, COL18A1, COL1A1, COL1A2, COL27A1, COL4A1, CP, CPB1, CPNE4, CPQ, CRACD, CRADD, CREG2, CRHR1, CRIP1, CRYBA2, CTHRC1, CTSB, CTSC, CTSV, CXCR4, CYB5A, CYBA, CYBRD1, CYGB, CYP1A1, DCDC2, DDC, DEGS2, DEPP1, DEPTOR, DET1, DHRS2, DHRS7, DHRSX, DIPK1B, DLK1, DNAH5, DNAJC22, DNAJC28, DNPH1, DPYSL2, DSCAML1, EBPL, ECE2, EDIL3, EDN3, EDNRA, EEIG2, EFR3B, EGFL7, EGR1, EIF4E1B, ELAPOR1, EMB, EML1, EML2, ENG, ENPP5, ENTPD3, ENTPD5, ENTREP1, EPHX2, ERLN, ERMN, ERMP1, EXPH5, F8A3, FAM107A, FAM241B, FBXO16, FCGRT, FFAR1, FFAR2, FFAR4, FGB, FGG, FKBP9, FLG, FMOD, FN1, FOS, FOXA2, FSTL1, FSTL4, FXN, FXYD2, FXYD3, G6PC2, GABRA2, GALNT12, GALNT18, GAREM1, GATM, GC, GCGR, GCNT3, GDA, GJA1, GJD2, GLB1L3, GLP1R, GLRA1, GLRX, GLT8D2, GNAS, GNG10, GOLM1, GPD1L, GPM6A, GPR119, GPR27, GPX2, GRAMD1B, GREM2, GRM4, GSTA4, GSTM2, GYG2, H4C3, HAPLN4, HAS2, HAUS4, HCN4, HEPACAM2, HHATL, HILPDA, HNF1A, HNF4A, HOPX, HPN, HS3ST1, HS6ST2, HSD11B1, HSD17B11, HSD17B8, HSDL2, HTR7, HTRA1, IDH2, IER3, IFNAR2, IFNGR2, IFT172, IGF2, IGFBP3, IGFBP4, IGFBP5, IGSF8, IL17RB, IL1R1, IMPDH1, INS, INSM1, INSYN2B, IRX2, ITGA1, ITGA5, ITGA8, ITGB3, JAKMIP1, KCNA5, KCNK10, KCNK17, KCNMB2, KCTD12, KIF12, KIF26B, KIF3C, KISS1R, KLHDC9, KREMEN1, LAMP5, LAPTM4B, LCN2, LHFPL6, LIMS4, LOXL2, LOXL4, LRP1, LRRN2, LRRTM3, LTBP1, LUM, MAFB, MAN1C1, MAOA, MAPK4, MAPT, MATN2, MCHR1, MCM6, MELTF, MFAP2, MGAT4C, MGST2, MIF, MMRN1, MPV17L, MT1X, MUC13, MXRA7, NAAA, NANOS1, NBEAL2, NBPF15, NBPF3, NDRG1, NDRG3, NELL2, NEUROD1, NICN1, NIT2, NME5, NNMT, NOL3, NOTCH3, NPDC1, NPTX2, NPY, NREP, NSG1, NYNRIN, OCRL, OLFM2, OLIG1, ONECUT2, ORAI3, OTULINL, PAPSS2, PAQR8, PARVA, PAX4, PBLD, PCBD2, PCCB, PCDH20, PCDHA3, PCDHA4, PCDHB10, PCDHB13, PCDHGA2, PCDHGA6, PCDHGB1, PCDHGB2, PCDHGB7, PCSK2, PDE4B, PDE9A, PDGFA, PDGFB, PDGFRB, PDIA5, PDLIM2, PEMT, PENK, PFKP, PFN2, PGAP3, PIGK, PLA1A, PLAT, PLAU, PLBD1, PLCE1, PLCG2, PLCH1, PLCXD3, PLEKHB1, PLOD2, PNMA8A, POGLUT3, PON2, PON3, PPP1R1A, PPT2, PPY, PRDM1, PRDX4, PRG4, PROS1, PRPS2, PRR15L, PRSS23, PTGR1, PTPN18, PXDN, QPCT, QTGAL, RAB26, RAB3C, RAB9B, RASA4, RBP4, RBPMS, RCN3, REEP1, REG1B, RGS11, RNASE4, RNASET2, RNF128, ROGDI, RPH3AL, RTN4RL1, SBK2, SCARB1, SCD5, SCG5, SCGB2A1, SCGN, SCN1B, SCP2, SCTR, SDC2, SEL1L3, SEMA4B, SEMA5A, SERPINA1, SERPINA6, SERPINE2, SERPINF1, SFRP2, SFTPD, SGK2, SH3BGRL, SHISAL2B, SIAE, SIGIRR, SIRPA, SLC12A1, SLC12A8, SLC16A12, SLC18A2, SLC24A2, SLC25A34, SLC25A43, SLC27A2, SLC29A1, SLC29A4, SLC2A3, SLC35D3, SLC37A4, SLC39A4, SLC40A1, SLC44A2, SLC5A1, SLC67A1, SMARCD3, SMIM22, SMIM24, SNX10, SNX24, SORD, SORL1, SOX13, SPARC, SPINK1, SPON1, SPON2, SPRY3, SRPX2, ST3GAL5, ST6GALNAC5, ST8SIA4, STAT4, STING1, STMN2, STXBP6, SUCNR1, SULF1, SULF2, SUMF2, SV2C, SYNC, SYNGR4, SYNPO, SYT7, TCN2, TECR, TF, TFPI2, TGFB3, TGFBI, TGM2, THBD, THBS2, TIMP1, TLCD4, TM4SF4, TMED6, TMEM108, TMEM132B, TMEM14A, TMEM17, TMEM176A, TMEM176B, TMEM37, TMEM45A, TMEM45B, TMPRSS6, TMSB15B, TMSB4X, TMTC4, TNFSF12, TNS2, TPI1, TRAM1L1, TRMT9B, TSKU, TSPAN1, TSPAN33, TSPAN7, TTR, TUB, TUBA1A, UCN3, UNC5CL, USH1C, USP13, VCAN, VIL1, WDR54, WFDC2, WNT4, WNT5A, WSCD2, XKR4, ZBTB14, ZMYM3, ZNF792

Column: jciinsight-8-170884-s092.xlsx-TableS3_RNAseq_BetaDEGs-Unnamed_3
Genes (530): ABCC9, ACAT1, ACTA2, ACTL6B, ACTR3C, ADAM17, ADCYAP1, ADNP2, AGAP6, AKR1C2, ALDOC, ALPK3, AMDHD2, ANKS3, AP4E1, APBA3, APLP2, APOO, ARHGEF10L, ARHGEF18, ARL2, ARL4D, ARL6IP5, ARMCX1, ARVCF, ASAH1, ASB6, ATAD2, ATAD3A, ATG16L2, ATG2B, ATG4B, ATL3, ATP2B4, ATP6V0E2, ATXN2L, AVL9, B3GNT8, B4GAT1, BBC3, BLMH, BLVRA, BPHL, C11orf71, C12orf75, C19orf25, C1GALT1C1, C1QL1, CASR, CBARP, CBX4, CCDC137, CCDC59, CCNL1, CCNT1, CD81, CDK2AP2, CDYL, CEACAM1, CELF4, CENATAC, CERK, CFAP95, CHD3, CHGB, CHL1, CHST8, CIART, CIC, CISH, CKMT1A, CLASRP, CLP1, CLTRN, CLU, CMTM8, CNTNAP5, COG3, COL4A2, COL6A2, COX19, COXFA4L3, CPE, CPEB4, CPLX2, CPT1B, CREB3L2, CREB5, CREBBP, CREBRF, CRTAP, CRYZ, CST3, CTDSPL2, CXADR, CYLD, DBI, DCP1A, DDR1, DDR2, DDX39A, DDX60, DDX60L, DGCR8, DHCR24, DHRS12, DHRS3, DISP3, DNM1, DPAGT1, DPP6, DSP, DUSP8, ECEL1, ECHDC2, EDA2R, EDRF1, EFL1, ELAVL4, ELMO1, ENO2, ENPP2, ENTPD7, EPC1, ERO1A, ESF1, ESRP1, FAABTP, FADS2, FAM162A, FAM171A1, FAM193A, FAM193B, FAM234B, FARP1, FBXL6, FBXO5, FCF1, FEN1, FGGY, FN3KRP, FNBP4, FNIP1, FNTA, FOXJ2, FXYD5, FXYD6, FZD1, GADD45A, GALNT10, GALNT13, GALNT14, GAMT, GAPDH, GCK, GEM, GET4, GFOD2, GINS3, GIPR, GLB1, GNG12, GNG2, GPI, GPNMB, GPSM1, GRAMD1A, GRIA4, GSTK1, GSTP1, GTF2H5, GTPBP2, GULP1, H3-3A, HADH, HAUS6, HBP1, HEATR1, HELQ, HES1, HIGD1A, HIVEP3, HMBS, HMGB1, HMGN3, HMGXB3, HSF4, HYAL2, IARS1, IDS, IER5, IFI27L2, IFIH1, IFIT1, IGSF1, INKA2, INO80, INPP5B, INSR, IQSEC1, IRS2, ISL1, ITM2C, JARID2, KANSL2, KAT2B, KCNB2, KDM2A, KIAA0513, KIRREL3, KRT19, KRTCAP3, LAMP2, LARP6, LDHA, LEMD2, LEMD3, LETM2, LIN52, LIPH, LMNB2, LPAR6, LRIF1, LRRC10B, LRRC37B, LXN, LY75, LYPD1, LYPLA1, LYSMD4, MAD2L1BP, MAP1S, MAP6, MAP6D1, MAPRE3, MARCKS, MASTL, MATCAP1, MBD1, MCPH1, MDM2, MDP1, MED15, MED18, MEST, MGA, MIMS2, MKNK2, MLLT11, MOK, MPZL1, MT1F, MTOR, MTURN, MYL6, NAF1, NAT9, NCALD, NCR3LG1, NECTIN1, NEIL2, NEU3, NEURL1, NGDN, NIFK, NIPAL2, NIPBL, NOL6, NOM1, NOP16, NOP2, NPIPB3, NR4A2, NRBP1, NRG1, NRP1, NRP2, NUDT7, OBSL1, OSBPL11, OSER1, P4HA1, P4HA2, PAM, PAQR3, PARM1, PARP10, PARVB, PAX6, PBX1, PCDHAC1, PCDHAC2, PCDHB16, PCDHB5, PCGF1, PCP4, PCSK1N, PDE3B, PDRG1, PEBP1, PGK1, PGRMC1, PHRF1, PIGB, PIP4P1, PIPOX, PIR, PISD, PLAGL2, PLOD1, PLPPR4, PLXNC1, PML, PNMA2, POFUT2, POLE3, POMZP3, PPAN, PPP1R12C, PPP1R26, PPP1R37, PPP3R1, PRDM4, PRDX3, PRKAA2, PRKAG2, PRKCA, PSMD12, PTCH1, PTGR2, PTP4A3, PTPRF, PTPRH, PTPRJ, PTPRN2, PTRHD1, PYGB, QTRT2, RAB11A, RAB13, RAB15, RAB25, RAB31, RAD51D, RAD54L2, RAE1, RAPGEF2, RAVER2, RBM14, RBM15, RBM15B, RBP1, REEP2, RELL2, REX1BD, RFX7, RGS2, RGS4, RIGI, RIMOC1, RMND5A, RND3, RNF135, RNF38, ROR1, RPL38, RRAGC, RRP8, RRP9, RSAD1, RTL8B, RTTN, RUNDC3B, S100A10, SCCPDH, SCG3, SCN9A, SCRIB, SDK1, SEC24A, SELENOO, SERINC3, SERPINB1, SERTAD1, SEZ6, SGCB, SIAH2, SIL1, SIRT7, SLC17A6, SLC25A44, SLC2A2, SLC38A2, SLC39A3, SLC46A3, SLC7A2, SMARCA1, SNUPN, SOCS1, SPATA2L, SPNS1, SQOR, SRD5A3, SRI, STEAP3, STK33, STK40, STMP1, STRN, SUMF1, SVIP, SYT17, TARS2, TASOR2, TBC1D10B, TBC1D22B, TBL1X, TCAF2, TCP11L2, TENT2, TEX10, TGIF2, TIMP2, TJAP1, TMBIM4, TMED4, TMEM106C, TMEM109, TMEM132D, TMEM150C, TMEM160, TMEM181, TMEM59, TMEM61, TMEM64, TMEM9, TMX4, TNFRSF21, TNFSF13, TNS1, TOGARAM1, TOM1, TRA2B, TREX1, TRIQK, TRMT44, TRMT61A, TRO, TRPM2, TSC1, TSPAN12, TSPAN13, TSTD1, TUBGCP5, TUSC3, TXNL4B, TYK2, TYW1B, UBAP2, UPF2, UQCC4, URB1, USP18, USP19, USP42, USP53, UTP14A, UTP23, UTRN, VIM, VKORC1, VOPP1, VPS37B, VWA1, VWA7, WASHC2C, WDR24, WDR74, WDR83, YDJC, YRDC, YTHDC1, ZBED8L, ZBTB11, ZBTB5, ZFP41, ZFYVE26, ZKSCAN2, ZNF133, ZNF140, ZNF142, ZNF200, ZNF224, ZNF256, ZNF26, ZNF276, ZNF304, ZNF335, ZNF347, ZNF35, ZNF383, ZNF416, ZNF43, ZNF431, ZNF436, ZNF460, ZNF473, ZNF490, ZNF551, ZNF562, ZNF571, ZNF574, ZNF583, ZNF606, ZNF622, ZNF629, ZNF654, ZNF669, ZNF765, ZNF789, ZNF8, ZNF805, ZNF844, ZNF92, ZNG1F, ZNRF3, ZRANB2, ZSCAN12, ZSCAN20, ZSWIM3

Column: jciinsight-8-170884-s092.xlsx-TableS3_RNAseq_BetaDEGs-Unnamed_6
Genes (501): ABCA13, ABCB11, ABCC2, ABTB2, ACTN2, ADAT3, AEN, AGPAT5, AGXT, AKAP17A, ALOXE3, AMBRA1, AMPD1, ANKMY1, ANKRD10, ANKRD33, ANKRD53, ANO7, AOC2, AP5Z1, ARC, ARHGAP19, ARHGAP27, ARHGEF2, ARHGEF37, ARID3B, ASPM, ASPRV1, ATAD3B, ATF3, ATG14, ATG2A, ATP8A2, AURKC, AVIL, BAAT, BACH2, BHLHA15, BORA, BRCA2, BRPF1, BTBD17, BTK, BTLA, BUB1, C17orf107, C1orf162, C1orf52, C5orf34, CABLES2, CACTIN, CAD, CAPN10, CAPN15, CASS4, CAVIN4, CCDC116, CCDC17, CCDC174, CCL20, CCNA2, CCNT2, CD200R1, CD300A, CDC25A, CDC45, CDC6, CDR2L, CEACAM19, CEBPB, CEBPG, CENPA, CENPP, CEP250, CEP85, CEP95, CETP, CFAP141, CFAP251, CFAP43, CFAP53, CFAP77, CFP, CHAC1, CHAF1A, CHAF1B, CHD2, CHKA, CHRNA10, CHRNA6, CKS2, CLCN6, CLEC3A, CLEC4A, CLN8, CLUH, CMYA5, CPED1, CRTC2, CSRNP1, CTH, CTNNAL1, CTNS, CYP27B1, DAND5, DBF4, DCAF4L1, DCUN1D3, DDIT3, DDX43, DHX33, DHX34, DHX37, DIRAS1, DMGDH, DNAH10, DNAH12, DNAH17, DNAI2, DNAJB13, DNAJC2, DNAJC27, DNASE1, DNHD1, DOT1L, DPH2, DUS3L, DUSP16, DUSP28, DYNLT2, DYRK1A, E2F7, EFCAB8, ELL, EPG5, EPHA8, ERICH1, ESPL1, EVPL, EXO5, F10, FAM53A, FAM53C, FANCM, FBN2, FBXL12, FBXO4, FBXW10, FDXR, FERMT3, FGFR4, FHL2, FICD, FLACC1, FLCN, FNDC7, FOSL1, FOXN2, GABRR2, GADD45B, GAS2L3, GATAD2A, GBP4, GCNA, GDF11, GINS1, GJB7, GNAL, GNG7, GNL3, GPC1, GPC2, GPR142, GPR15LG, GPR3, GPR35, GPRC5C, GRHL1, GRIN2C, GRK7, GRPEL2, GSDMB, GTF2H1, GZF1, H2AC15, H3C6, H4C16, H4C5, HAUS8, HEATR4, HELZ2, HMGCS1, HP, HRK, HROB, HSH2D, HSPBAP1, HYDIN, IDI1, IFI44, IFI44L, IFIT2, IFIT3, INHBE, IP6K1, IPCEF1, IQUB, IRF7, ISG15, ISG20, ITPKC, JAML, KANSL1, KBTBD8, KCNH4, KCNJ14, KDM6A, KHDC4, KIAA0753, KIF18A, KIF19, KIF20B, KIF24, KLF11, KLF15, KLF5, KLHL21, KPNA2, KRT80, LACTB, LAMB4, LBHD1, LEFTY1, LIFR, LIME1, LMTK2, LONP1, LPXN, LRFN4, LRRC39, LRRC66, LSMEM1, LSS, LTO1, MAB21L4, MAFG, MAFK, MAP3K3, MASP2, MC1R, MED26, MEIOC, MEP1B, METTL22, MGME1, MICALL1, MICALL2, MIS12, MKX, MME, MRAS, MRGPRE, MTFR2, MTG2, MTHFD2, MX1, MX2, MYBL1, MYH3, MYO1A, MYSM1, NCKAP5L, NDOR1, NECTIN4, NEDD4, NEURL2, NEURL3, NFE2L3, NFKBIB, NHERF1, NID1, NLRC4, NLRC5, NOS3, NPIPA1, NPIPB11, NPIPB4, NPIPB5, NPIPB6, NPIPB8, NPIPB9, NR1D1, NR4A1, NUP210L, NUP58, NUSAP1, OAS3, OGFR, OVGP1, PALB2, PARD6G, PARS2, PCF11, PDP2, PDPR, PEA15, PER1, PHF13, PHF24, PHKG1, PHLDA3, PI4K2A, PIDD1, PILRA, PIM3, PIP5K1B, PKD1L1, PLA2G4C, PLD6, PLEKHO2, POLG2, POU2F2, PPIF, PPP1R10, PPP1R13B, PPP1R15A, PPRC1, PRX, PSAT1, PSTPIP2, PTAFR, PUS1, PYGM, PYROXD2, QRICH2, RAB37, RAB3IL1, RAD9A, RADIL, RASL10A, RASSF1, RBBP6, RELB, RFWD3, RLF, RNF31, RPUSD1, RRP12, RSAD2, RSRC2, SACK1D, SACK1G, SAP130, SBF1, SCML1, SELPLG, SERPINC1, SESN2, SETX, SF1, SGTA, SH2B3, SH2D5, SH3BP5L, SHMT2, SLC16A4, SLC17A8, SLC19A2, SLC20A1, SLC22A1, SLC25A18, SLC25A19, SLC25A25, SLC2A9, SLC38A12, SLC38A7, SLC3A2, SLC5A11, SLFNL1, SMCR8, SNAPC4, SNN, SNORC, SNX16, SOST, SPDYA, SPHK1, SPTY2D1, SRRM5, STK35, SULT1A3, SUPV3L1, TAF1A, TAF5, TAF8, TBC1D2, TBX19, TCEAL5, TCEAL7, TDG, TECTA, TET3, TG, THAP10, THOP1, THUMPD2, TIAM2, TIMM44, TLCD2, TMEM217, TMEM236, TMEM52, TMEM79, TMEM80, TMEM81, TNFRSF10B, TNFRSF10D, TOE1, TOP3A, TPH2, TPRN, TRIB3, TRIM11, TRIM25, TRIM36, TTF1, TTF2, TTYH2, TYW5, UAP1L1, UBALD1, UCN, USH2A, USP31, USP36, USP49, USP6, VWCE, WDHD1, WDR43, WDR62, WDR90, WDR97, YARS1, ZBTB2, ZBTB21, ZBTB40, ZBTB43, ZBTB49, ZBTB6, ZCCHC14, ZGLP1, ZIK1, ZKSCAN5, ZMYM5, ZNF132, ZNF134, ZNF165, ZNF211, ZNF222, ZNF230, ZNF264, ZNF267, ZNF274, ZNF280C, ZNF292, ZNF296, ZNF316, ZNF317, ZNF324, ZNF329, ZNF408, ZNF440, ZNF461, ZNF486, ZNF507, ZNF525, ZNF529, ZNF530, ZNF543, ZNF547, ZNF550, ZNF554, ZNF555, ZNF556, ZNF57, ZNF578, ZNF596, ZNF597, ZNF646, ZNF714, ZNF721, ZNF77, ZNF778, ZNF780B, ZNF79, ZNF829, ZNF841, ZPLD1, ZSWIM4, ZSWIM8

Column: jciinsight-8-170884-s092.xlsx-TableS4_RNAseq_AlphaDEGs-Table_S4_Alpha_cell_RNA-seq_Differentially_Expressed_Genes_Padj_0_05_FC_1_5_or_-1_5
Genes (225): A1CF, ABCA3, ABCC4, ABCC8, ABCG2, ABHD15, ACE, ACKR2, ACP3, ADAMTS4, ADAMTSL2, ADGRG5, AGT, ALDH1A1, ANG, ANGPTL2, ANKRD29, ANXA10, AOX1, APOH, AQP3, ARRB1, ARSL, ASPH, ATP2C2, BAALC, BACE1, BAIAP2L2, BANK1, BCAM, BCO1, BRS3, C1QTNF3, C1QTNF6, C2orf72, C8B, CA10, CACNA1D, CACNA2D2, CACNA2D3, CACNG4, CARD11, CASR, CATSPER2, CCDC198, CD109, CD302, CD68, CDH12, CDHR2, CDHR5, CDKN1C, CELSR2, CEMIP, CFH, CGN, CHGB, CLDN18, CLSTN2, CLTRN, COL15A1, COL16A1, COL1A1, COL1A2, COL3A1, COL5A1, COL6A3, COL9A2, CP, CXCL1, CYGB, CYP3A5, CYP4F3, DEPTOR, DHCR24, DIPK1B, DKK3, DNAH5, DOK6, DPAGT1, DPP4, DUOX2, DUOXA2, EDN3, EFNB3, EGFL7, EHD2, ELAPOR1, ENG, EPHX2, ERLN, F13A1, FBLN7, FBXO16, FFAR2, FGA, FGB, FGF18, FGG, FGL1, FN1, FXYD2, FXYD3, G6PC2, GAS2, GC, GCNT3, GDPD1, GMIP, GPX2, GRM4, HABP2, HEPACAM2, HGD, HK2, HNF1A, HNF4A, HPX, HS3ST1, HS6ST2, HTRA1, HTRA3, IGFBP4, IGFBP5, IGSF1, ITGA1, KCNK16, KCTD12, KDELR3, KIF12, KIRREL1, KLB, LAMB1, LDLRAD1, LMF1, LOXL4, LUM, MAGEE1, MAOA, MAOB, MAP3K15, MAPK4, MBOAT4, MGAM2, MOB3B, MS4A8, MUC3A, MYO18B, NBEAL2, NCKAP5, NEXMIF, NNMT, NPDC1, NPY, NSG1, NUPR2, OLFM4, OMA1, PAPSS2, PBLD, PCDHGB1, PCDHGB3, PCP4, PDZK1, PLCE1, PLD1, PLOD2, PLXNB1, PNMA2, PNPLA7, PPP1R1A, PRKCQ, PRLHR, PTPRZ1, QPCT, RAB15, RAPGEF4, RFX6, RNASE4, RNASEL, SCGB2A1, SCGN, SCTR, SEMA5A, SERPINA10, SERPINA6, SERPINE2, SGK2, SIGLEC15, SLC12A8, SLC14A1, SLC16A12, SLC17A1, SLC26A4, SLC29A4, SLC30A8, SLC40A1, SLC4A8, SLC5A1, SMIM24, SPINK1, SPON2, SPTSSB, SRD5A3, SULF1, TAMALIN, TGFBI, THBS2, TM4SF4, TMED6, TMEM17, TMEM37, TMEM86B, TPM2, TSHZ3, UCN3, UGT2B15, UNC5B, USH1C, VIL1, VNN1, VNN2, VSTM2A, WDR54, ZG16B

Column: jciinsight-8-170884-s092.xlsx-TableS4_RNAseq_AlphaDEGs-Unnamed_3
Genes (224): ABHD14A, ABTB3, ACLY, ADA2, ADAMTS2, ADCY1, AGFG2, AGPAT2, ALDH5A1, AMOT, APCDD1L, ARHGEF10L, ARMH4, ASB13, ATCAY, ATP2A3, ATP8A1, B4GALNT3, BAIAP3, BCL9, BTD, C12orf75, C2CD4A, C3, CACNA1A, CACNA1H, CALY, CAND2, CBX7, CCDC159, CD44, CD99, CELF3, CES4A, CFI, CHD3, CHGA, CKS2, COA3, COL27A1, COL6A1, COL6A2, CPLX2, CRIP1, CRYBA2, CRYZ, CTSB, CTXND1, CXCL5, D2HGDH, DDAH1, DGKZ, DNASE1L1, DNM1, DNPH1, DOCK1, DOCK4, DSCAML1, DUSP28, EDIL3, EHF, EMB, ETV1, EXPH5, EXTL3, EYS, FADS2, FAP, FGD6, FKBP14, FSTL1, GAA, GAL3ST1, GCNT1, GDA, GNG2, GPNMB, GPR119, GPR3, GRB14, GSR, GTF2H5, GYG2, HDAC9, HIGD1A, HILPDA, HIP1R, HYPK, IDH3G, IFNAR2, IFT122, IFT140, IGSF8, IL18R1, IMPA2, INS, ISL1, ITGB8, JARID2, KCNIP1, KCNJ11, KCNJ3, KCNK17, KCNMA1, KMO, LAPTM4B, LDHB, LIMD1, LRP3, LRRTM2, MAFB, MAGED1, MAGED4, MAN1C1, MANEA, MEST, MLIP, MMP16, MMRN1, MOB1B, MTUS2, MYH10, MYOM1, NAAA, NDRG1, NDRG3, NELFB, NEURL1, NFASC, NPC1L1, NPNT, OBSL1, OCRL, OSBPL1A, PARM1, PCCB, PCDHB12, PCDHB15, PCMTD2, PCSK2, PDE3B, PDE5A, PDE9A, PEMT, PFN2, PHLDB2, PLAU, PLCG2, PLPPR1, PLXNC1, PON2, PPIP5K1, PRDX4, PROS1, PTK7, PTPRN2, PTPRT, RAB26, RAB3B, RAB3D, RASA4, RBM47, RGS4, RGS7BP, RIN2, RNASET2, RNPEPL1, RPH3AL, SCARB1, SCG2, SCG5, SDK1, SEL1L3, SERPINA1, SERTM1, SEZ6L, SH3BGRL, SH3PXD2A, SIPA1L3, SLC25A22, SLC37A4, SLC38A4, SLC44A3, SLC7A8, SMIM22, SMOC1, SMPD3, SMPDL3B, SNPH, SNX10, SNX24, SOCS1, SORBS2, SORL1, SPAG16, SPAG4, SPC25, SPTB, SRC, ST3GAL1, SUMF2, SYNGR1, SYNGR4, TARS2, TBC1D8B, TCN2, TESC, TMC4, TMEM132D, TMEM236, TMEM45B, TNFRSF11B, TNS3, TRNP1, TRO, TSPAN33, TSPAN7, TUBA1A, UGT8, UNC5CL, VSTM2L, VWA7, ZBTB43, ZFP36L1

Column: jciinsight-8-170884-s092.xlsx-TableS4_RNAseq_AlphaDEGs-Unnamed_6
Genes (217): AEN, AFG2B, AGAP6, AGPAT5, AMPD1, ANKRD10, AP5Z1, APOBEC3B, APOL1, ARC, ARID4B, AURKC, BHLHA15, BHLHE41, BRCA2, BTBD17, BTLA, C19orf25, C1orf162, CARD8, CCN1, CCNT1, CDC6, CDYL, CEBPG, CEP85, CEP95, CETP, CFAP43, CFAP69, CHAC1, CLCN6, CLDN1, CLK4, CRAMP1, CRYAB, CTU1, CWC25, DBF4, DCAF4L1, DDIT3, DHX58, DIRAS1, DPH2, DYRK1A, ETV7, FBXO5, FBXW9, FCAMR, FICD, FLACC1, FNIP1, FOSL1, FTCD, FZD6, GABRR2, GADD45B, GAS2L3, GBP1, GBP4, GCNA, GEM, GINS1, GINS3, GNAL, GPRC5A, GRHL1, GTF2H1, GULP1, GZF1, H4C16, H4C5, HAUS8, HBP1, HDX, HELZ2, HERC5, HES4, HMMR, HRK, HROB, HSH2D, HSPBAP1, HYLS1, IFI44, IFIT1, IFIT2, IFIT3, IRF1, IRF7, ISG15, ISG20, KBTBD8, KCNJ14, KIF18A, KIF19, KIF20B, KLHL24, KRT7, LACTB, LAMP3, LRTM3, LTO1, LY6E, LYAR, LYG1, MAFG, MAFK, MBIP, MCM2, MED26, METTL25B, MICALL2, MTG2, MX1, MX2, NAT9, NEURL3, NFKBIB, NIPBL, NLRC5, NPFFR2, NR1D1, NR4A2, NXT1, OAS1, OAS2, OAS3, OASL, ODF2, OSER1, PAQR3, PHKG1, PILRA, PIM3, PISD, PLPP2, PNPT1, POLG2, POMZP3, PPP1R15A, PRSS8, PTGS2, RAB37, RBBP6, RIGI, RNF38, RRAD, RSAD2, SAMD9, SAMD9L, SCML1, SFSWAP, SGTA, SHMT2, SNX16, SOX8, SOX9, SP110, SPDYA, SPHK1, SWT1, SYNPO2, TACSTD2, TAF1D, TBC1D22B, TBX19, TCEAL5, TCP11L2, TGFB2, THEMIS2, THOP1, TMEM69, TREX1, TRIB3, TRIM25, TRMT10C, TRPM2, TTF1, TTYH2, UBXN10, UQCC4, USP36, VRK1, WDR43, XIRP1, ZBED6, ZBED8L, ZBTB2, ZBTB49, ZCCHC14, ZMYM5, ZNF140, ZNF155, ZNF165, ZNF200, ZNF211, ZNF222, ZNF225, ZNF256, ZNF292, ZNF317, ZNF35, ZNF416, ZNF460, ZNF461, ZNF547, ZNF554, ZNF555, ZNF556, ZNF57, ZNF596, ZNF669, ZNF77, ZNF79, ZNF813, ZNF829

Column: jciinsight-8-170884-s092.xlsx-TableS5_OverlapRNAseq_CUT_RUN-Table_S5_Direct_regulatory_targets_of_HNF1α_in_human_islet_cells_overlap_of_genes_identified_by_CUT_RUN_and_HNF1AKD_DEGs
Genes (64): A1CF, ABCB11, ABCC4, ABCC8, ABCG2, ABHD15, ABTB2, ACKR2, ACP3, ADAM22, ADAMTS2, ADCYAP1, ADD3, ADNP2, ADRA2A, AEN, AGT, AK4, AKR1C2, ALDH1A1, ALDH5A1, ALOXE3, ALPK3, AMBP, AMBRA1, ANGPTL2, ANKRD33, AOX1, AP5Z1, APBA3, APCDD1L, APLP2, ARHGEF10L, ARID3B, ARID4B, ARL15, ARL4D, ARL6IP5, ASB13, ASB9, ASPH, ASPRV1, ATF3, ATG14, ATP11A, ATP2A3, ATP8A1, ATP8A2, AVIL, AVL9, B3GALNT1, BACE2, BACH2, BANK1, BBC3, BCL9, BHLHA15, BHLHE41, BLMH, BLVRA, BMP5, BRCA2, BRPF1, QTGAL

Column: jciinsight-8-170884-s092.xlsx-TableS5_OverlapRNAseq_CUT_RUN-Unnamed_1
Genes (64): ABTB3, ARMH4, BTD, BUB1, C1QTNF3, C2CD4A, CA10, CABP7, CACNA1D, CACNA2D3, CADM1, CAPN13, CAPN15, CARD11, CASR, CCDC174, CCDC198, CCNA2, CCNL1, CCNT1, CCNT2, CD200, CD300A, CD302, CD44, CD5, CD99L2, CDH6, CDHR2, CDHR3, CDK2AP1, CDON, CELF4, CEP95, CERK, CETP, CGN, CGNL1, CHAC1, CHD2, CHD3, CHGA, CHGB, CHKA, CHL1, CHRM3, CHRNA10, CHST9, CISH, CLDN18, CLEC3A, CLSTN2, CLU, CMTM7, CMTM8, CNTN1, COL3A1, COL4A1, COL4A2, COL5A1, COL6A3, CP, CPE, CPEB4

Column: jciinsight-8-170884-s092.xlsx-TableS5_OverlapRNAseq_CUT_RUN-Unnamed_2
Genes (64): CPNE4, CPQ, CRADD, CREB3L2, CREB5, CREBBP, CRYAB, CSRNP1, CTDSPL2, CTH, CXCL1, CXCR4, CYB5A, DBI, DCP1A, DDC, DDR2, DEPTOR, DET1, DHRS12, DHRS3, DHRS7, DKK3, DMGDH, DNAH17, DNAH5, DNAJC2, DNAJC27, DOCK1, DOCK4, DPP4, DPP6, DPYSL2, DSCAML1, DSP, DUOX2, DUSP16, DYRK1A, E2F7, EBPL, EDIL3, EDN3, EDRF1, EFCAB8, EFR3B, EHF, ELAVL4, ELMO1, EMB, ENPP2, ENPP5, ENTPD5, EPC1, EPG5, EPHA8, EPHX2, ETV1, EXTL3, EYS, F10, FAM171A1, RIGI, TASOR2, TOGARAM1

Column: jciinsight-8-170884-s092.xlsx-TableS5_OverlapRNAseq_CUT_RUN-Unnamed_3
Genes (64): FANCM, FAP, FARP1, FCAMR, FFAR2, FGD6, FGFR4, FGGY, FGL1, FHL2, FKBP9, FLCN, FN1, FNBP4, FNIP1, FOS, FOXA2, FOXN2, FSTL1, FSTL4, FXN, FXYD2, FZD1, G6PC2, GABRA2, GADD45A, GALNT13, GALNT14, GALNT18, GAS2, GATAD2A, GC, GCK, GCNT1, GCNT3, GDA, GEM, GJD2, GLB1, GLRA1, GLRX, GLT8D2, GNAS, GNG10, GNG12, GNG2, GNL3, GPD1L, GPI, GPM6A, GRAMD1B, GRB14, GREM2, GRHL1, GRIA4, GRM4, GSR, GSTA4, GULP1, GZF1, HABP2, HADH, HBP1, TAMALIN

Column: jciinsight-8-170884-s092.xlsx-TableS5_OverlapRNAseq_CUT_RUN-Unnamed_4
Genes (64): ELAPOR1, H2AC15, H3C6, H4C5, HCN4, HDAC9, HEATR1, HEPACAM2, HES1, HGD, HIP1R, HIVEP3, HMGB1, HMGCS1, HMGN3, HNF4A, HOPX, HS3ST1, HSD17B11, HSDL2, HSPBAP1, IARS1, IFIT2, IFNAR2, IFT172, IGFBP5, IMPA2, INO80, INPP5B, INSM1, IPCEF1, IQUB, IRF1, IRS2, IRX2, ISG20, ISL1, ITGA1, JAKMIP1, JARID2, KCNB2, KCNJ11, KCNJ3, KCNK10, KCNK16, KCNK17, KCNMA1, KCNMB2, KCTD12, KDELR3, KHDC4, KIAA0753, KIF24, KIF26B, KIF3C, KIRREL3, KLB, KLF11, KLF5, KMO, KPNA2, LACTB, LAMB1, TRMT9B

Column: jciinsight-8-170884-s092.xlsx-TableS5_OverlapRNAseq_CUT_RUN-Unnamed_5
Genes (63): CAVIN4, LAMB4, LAMP2, LAMP5, LAPTM4B, LDLRAD1, LEMD3, LETM2, LHFPL6, LIFR, LIMD1, LIN52, LIPH, LMTK2, LPAR6, LRRC37B, LRRC66, LRRN2, LRRTM2, LSMEM1, LUM, LYPD1, LYPLA1, LYSMD4, MAFB, MAN1C1, MAP3K15, MAPRE3, MARCKS, MBIP, MBOAT4, MED18, MGST2, MLIP, MLLT11, MMP16, MMRN1, MOB1B, MOK, MPZL1, MTURN, MTUS2, MXRA7, MYBL1, MYH10, MYO18B, NANOS1, NBEAL2, NCALD, NCKAP5, NDRG1, NEDD4, NELL2, NEURL1, NEUROD1, NFE2L3, NGDN, NICN1, NIFK, NNMT, NPIPB3, NPY, NR1D1

Column: jciinsight-8-170884-s092.xlsx-TableS5_OverlapRNAseq_CUT_RUN-Unnamed_6
Genes (64): NR4A2, NREP, NRG1, NRP1, NRP2, NUDT7, NUP210L, NXT1, OLIG1, OMA1, PAM, PAPSS2, PAQR8, PARD6G, PARM1, PARS2, PARVA, PARVB, PAX6, PCCB, PCDHAC2, PCF11, PCP4, PCSK2, PDE3B, PDE4B, PDE5A, PDE9A, PDGFB, PDPR, PEA15, PFKP, PFN2, PHLDB2, PIGB, PIGK, PIR, PISD, PLBD1, PLCE1, PLCH1, PLCXD3, PLD1, PLOD2, PLXNC1, PON2, PPIF, PRG4, PRKAA2, PRKAG2, PRKCA, PRKCQ, PRLHR, PROS1, PRSS23, PSAT1, PSMD12, PSTPIP2, PTCH1, PTGR1, PTGR2, PTK7, PTPRJ, PTPRN2

Column: jciinsight-8-170884-s092.xlsx-TableS5_OverlapRNAseq_CUT_RUN-Unnamed_7
Genes (64): PTPRT, PXDN, QPCT, RAB11A, RAB13, RAB3B, RAB3C, RAD54L2, RAPGEF2, RAPGEF4, RAVER2, RBBP6, RBM15B, RBM47, RBP1, RBPMS, RFX6, RGS2, RGS4, RIN2, RND3, RNF38, ROGDI, ROR1, RPH3AL, RPL38, RSAD2, RSRC2, SAMD9, SAMD9L, SCARB1, SCD5, SCG2, SCG3, SCG5, SCGN, SCML1, SCP2, SCTR, SDC2, SDK1, SEL1L3, SELPLG, SEMA5A, SERINC3, SERPINB1, SESN2, SEZ6L, SFTPD, SGK2, SH3PXD2A, SIAH2, SIGLEC15, SIPA1L3, SIRPA, SLC16A12, SLC17A6, SLC22A1, SLC25A18, SLC25A19, SLC25A25, SLC25A34, SLC26A4, SLC29A1

Column: jciinsight-8-170884-s092.xlsx-TableS5_OverlapRNAseq_CUT_RUN-Unnamed_8
Genes (64): SLC2A2, SLC30A8, SLC38A2, SLC38A4, SLC40A1, SLC44A3, SLC46A3, SLC4A8, SLC5A1, SLC5A11, SLC7A2, SLC7A8, SMOC1, SMPD3, SNN, SNPH, SNUPN, SNX10, SORBS2, SORD, SORL1, SOX9, SP110, SPAG16, SPINK1, SPTSSB, SQOR, SRI, ST3GAL1, ST3GAL5, ST6GALNAC5, ST8SIA4, STK33, STMN2, STRN, STXBP6, SUCNR1, SULF1, SUMF1, SV2C, SVIP, SWT1, SYNC, SYNPO2, TAF1D, TAF8, TBX19, TDG, TESC, TET3, TEX10, TGFBI, TGM2, THUMPD2, TIAM2, TM4SF4, TMEM108, TMEM132B, TMEM132D, TMEM14A, TMEM150C, TMEM160, TMEM17, TMEM181

Column: jciinsight-8-170884-s092.xlsx-TableS5_OverlapRNAseq_CUT_RUN-Unnamed_9
Genes (61): TLCD4, TMEM217, TMEM37, TMEM59, TMEM64, TMEM9, TMX4, TNFRSF11B, TNFRSF21, TNS3, TRA2B, TRIQK, TRMT10C, TSHZ3, TSPAN12, TSPAN13, TTR, TUB, TUBA1A, TUBGCP5, TUSC3, UBAP2, UBXN10, UNC5CL, UPF2, URB1, USH1C, USH2A, USP36, USP42, UTRN, VCAN, VIM, VNN2, VOPP1, VPS37B, VSTM2L, WDR43, WNT4, WNT5A, XKR4, YRDC, ZBTB14, ZBTB2, ZBTB21, ZBTB40, ZBTB43, ZBTB6, ZFP36L1, ZFYVE26, ZMYM5, ZNF292, ZNF436, ZNF507, ZNF622, ZNF778, ZNF829, ZNRF3, ZPLD1, ZRANB2, ZSWIM8
